Paper: PMC11867219
Gene lists read by software from the paper's tables and supplementary files (Rummagene). Names were converted to human gene symbols, whatever the organism studied; row order is not kept.

Column: GEPI-49-0-s001.docx-5-Gene
Genes (36): MAP3K1, DRG2, LSP1, UBE2Q2, KLK4, ANKRD30A, FNDC3A, PCDHGB3, CYBC1, BRCA2, CDH1, NOTCH3, CHTF18, ZC2HC1B, MMP26, MGAT5, BARD1, RNF112, SEC62, KCND2, GPR37, FAM9A, ENTPD5, COL12A1, PALB2, CHEK2, BRCA1, FLYWCH2, ATM, BAP1, KRT28, STPG4, CFAP126, NPSR1, MORC1, CDX1

Column: GEPI-49-0-s001.docx-6-Gene
Genes (46): MFSD8, PPP5C, GOLPH3L, ATM, RUFY1, BET1, ADISSP, PTS, SMAD2, MYH7, B4GALT6, POLR3B, ESCO1, C9orf152, SUN5, BRCA2, GRIFIN, INVS, MBP, PNLDC1, GFRA1, CMTM2, MICB, EMP3, UBQLN4, TNFRSF11A, CHEK2, C9orf50, UNC5CL, GPR153, SNX2, PDHB, BSCL2, DEGS1, MIB2, HMX3, HSPA12B, GEMIN2, NOCT, FBXO17, HEATR3, RERE, NUP98, FOXR1, MALL, OSGIN1

Column: GEPI-49-0-s001.docx-7-Gene
Genes (87): COPS5, STAR, DNAJC5G, ZNF75D, GALR3, ABCF2, ZSCAN26, REV3L, NT5C1A, DGKI, CAMLG, NFKBIB, HLCS, ADAP1, RANGRF, RGS14, PDGFC, SYT1, NUP160, EIF1B, ZNF718, FASTKD4, KAT2B, GLRA2, MGLL, STAG1, RNF103, DMXL1, SIX4, TRIM47, KCNH8, MICB, MAGI1, EXOC6B, HDAC5, KPNA5, MAP2K3, KCNIP1, DHRS7C, DHH, GALNT7, HOMER2, CASTOR1, AMPD2, WNT4, TAC1, ACTN1, ZGRF1, SIPA1L2, DDR2, MAP2K6, YBEY, TRIM43, SERPINB6, IRF2, CDK14, CYB5B, TIMM10B, MAGI2, ATM, ZNF106, DPY19L4, TRMT2B, CLU, ADGRE2, CLCF1, GP2, ASB6, MON2, SERBP1, ATP5F1E, SEC24B, BIRC3, SMOX, SYNGR3, RBM4B, HIVEP3, DEPDC1, SERPINB8, ATF6B, SPANXB1, SPDYE5, MET, MXRA5, OTUD5, ARHGAP35, GBF1

Column: GEPI-49-0-s001.docx-8-Gene
Genes (42): SNTG1, PKP1, C1QTNF9, CDCA3, ATF3, FRRS1, FGF7, SMAD4, CLEC4A, EML3, MSH6, NPNT, PMS2, ELMOD2, FLCN, CNTFR, TMEM160, FBXO42, NDOR1, GAPDH, SNRPC, RHO, RARS2, GBP2, RALGPS2, MOK, APC, SLFN5, JAGN1, CTTNBP2NL, TSC22D4, MT1G, IK, MSH2, UPF2, MLH1, CHERP, ASXL2, TTR, DPP9, FOXP1, BARD1
